Gene lists read by software from the paper's tables and supplementary files (Rummagene). Names were converted to human gene symbols, whatever the organism studied; row order is not kept.

Genes (11): ACKR2, C2, C3, C4A, C5, C6, C7, DIO2, DIO3, MAB21L3, UBA7
Column: IJPhS-70-455.nxml--Formulation_Code
Caption: (figs. 3 and 4), the data for cumulative percentage drug release were depicted in **Table 5**  DRUG RELEASE KINETICS PARAMETERS OF RELEASE STUDIES THROUGH DIALYSIS MEMBRANED1D2D3D4D5D6D7D8C1C2C3C4C5C6C7C8

Paper: PMC2792537
